Paper: PMC7384657
Source: Rummagene, which extracts columns of genes from supplementary tables. Genes are given as human symbols even where the study used another organism, and not in the table's order.

Column: pone.0236490.s002.xlsx-Screening_ECHO_Data_for_Analysi-LOI
Caption: (XLSX)  Click here for additional data file
Genes (9): C6 C4A C7 CD4 C5 CD1A C2 SLC25A5 C3
